Paper: PMC9822106 (part 142 of 178)
Source: Rummagene, which extracts columns of genes from supplementary tables. Genes are given as human symbols even where the study used another organism, and not in the table's order.

Column: pcbi.1010761.s009.xlsx-Fib_GEMs-V502
Genes (16): PLCG2, GOLPH3, CKAP2, CEP350, SYS1, ZHX2, TNFRSF4, CKLF, NCOR2, NPTN, CCNL2, TRIB2, SGSM3, IER5, ZEB2, MDM2

Column: pcbi.1010761.s009.xlsx-Fib_GEMs-V503
Genes (16): RAB1B, CDH5, ARAP3, KCTD20, STMN1, CD160, TMEM91, SLC7A7, MCM9, LCAT, RAB29, NGDN, NCF2, ESF1, CSTA, IQCB1

Column: pcbi.1010761.s009.xlsx-Fib_GEMs-V504
Genes (18): PDLIM5, NSUN5, RUBCN, CPE, USF3, SLC25A26, PIK3C2B, DAB2, TSPAN5, DIS3, DEFB1, MAP2K7, COL6A1, SLC36A4, MAP1B, INAFM1, AHR, KMT2C

Column: pcbi.1010761.s009.xlsx-Fib_GEMs-V505
Genes (16): TBC1D20, RPS3A, ZNF677, SLC6A6, SNRNP48, PECR, HOXB4, NRP2, CHORDC1, RNF44, ASXL1, RGS16, TRIQK, CALCOCO1, SARM1, RAB9A

Column: pcbi.1010761.s009.xlsx-Fib_GEMs-V506
Genes (15): WFDC1, CENPC, TBC1D4, SETD5, SH3BP2, GALT, VEGFA, IL13RA1, ST6GALNAC6, RECQL, AGO2, OSTM1, ARIH1, EPG5, ARRDC4

Column: pcbi.1010761.s009.xlsx-Fib_GEMs-V507
Genes (15): RAB4B, CREM, USP22, WFDC1, RUNX2, PLEKHG3, SGSM3, CYBRD1, ST8SIA4, TBC1D9, C2CD2L, ITPRIPL1, UBXN2A, MKLN1, PWWP2A

Column: pcbi.1010761.s009.xlsx-Fib_GEMs-V508
Genes (16): ASF1A, ST3GAL2, PPIC, WDR76, USP33, SPATA13, MAML1, ABCG1, ZBTB21, ADARB1, PLK2, SLC38A9, NFKB1, PRICKLE4, KIF13A, TUBA1C

Column: pcbi.1010761.s009.xlsx-Fib_GEMs-V509
Genes (18): JADE1, MNT, CHN2, FURIN, MAP3K11, PHC2, HDIP1, MAFK, ADH7, CD81, CLN3, ARRDC4, SUPT3H, ABHD2, SNX18, MIB1, SLC2A13, AQP1

Column: pcbi.1010761.s009.xlsx-Fib_GEMs-V510
Genes (19): PRKD3, ZSCAN25, POMC, OAS3, FRMD4A, TMEM62, OLFML3, MED29, ID3, LMBR1L, CSGALNACT2, IL1A, COL7A1, SMC1A, RAB11FIP4, HIPK2, CSGALNACT1, EGLN1, TFRC

Column: pcbi.1010761.s009.xlsx-Fib_GEMs-V511
Genes (19): EHBP1L1, ACSL4, ZNF468, PARP12, PLIN2, ZNF502, TARS3, MCM5, ZNF77, CRIP2, USP10, HELLS, LMTK1, ADAM12, SFT2D2, SELENOP, CORO1C, CXCL3, MARCKSL1

Column: pcbi.1010761.s009.xlsx-Fib_GEMs-V512
Genes (19): ACTG2, EXOC6, RNF24, CARNMT1, AMN1, OSTM1, OAS1, TTC13, TNRC6A, IER5, ZDHHC17, LILRA2, ZNF784, EMSY, SORBS2, NQO1, MTFP1, SOS1, IL1RN

Column: pcbi.1010761.s009.xlsx-Fib_GEMs-V513
Genes (16): ZNF799, TOM1, HAUS2, CPAMD8, ITGA1, MSL1, SMPDL3A, FBXO38, BBIP1, KDM6B, APPL1, NR2C2, PATL1, IL32, ATP13A3, RXRA

Column: pcbi.1010761.s009.xlsx-Fib_GEMs-V514
Genes (19): STAC3, S1PR3, RANGRF, SULT1A3, AHR, DAPP1, KPNA2, STEAP2, MTO1, ACSS1, ZNF786, PABIR3, CITED2, FIBIN, FBXO3, STEAP4, YBX3, TET3, GOLGB1

Column: pcbi.1010761.s009.xlsx-Fib_GEMs-V515
Genes (17): RNF38, PDGFA, TCAF2, EGFL6, AHCYL2, SLC17A5, SIRAL2, SLC36A4, CSGALNACT2, RRAS2, FANK1, DENND6A, RPA4, SETD5, NADK, RPS6KB1, PAN3

Column: pcbi.1010761.s009.xlsx-Fib_GEMs-V516
Genes (18): SGSH, KRIT1, ING3, TSC22D2, SLFN12L, ACER3, MAP3K1, LENG1, FYRD1, MYL11, VIPR2, PCNA, RNF146, ZNF583, CACNA2D3, SERINC5, PPM1N, SHLD2

Column: pcbi.1010761.s009.xlsx-Fib_GEMs-V517
Genes (19): RASSF6, PDLIM1, PCID2, MIIP, DENND10, SPRTN, NRL, ZNF155, ITFG1, ZNF148, SLX1A, HMOX1, CWC22, PATZ1, CD177, MYL5, MPRIP, SLC31A2, TMEM107

Column: pcbi.1010761.s009.xlsx-Fib_GEMs-V518
Genes (18): FAABTP, MAVS, UFL1, GSTM3, WWP1, ZNF101, ABHD3, CAV2, TBKBP1, EFR3A, CCNL2, KIN, GNA15, C1R, GGA3, STXBP4, CNFN, SPRTN

Column: pcbi.1010761.s009.xlsx-Fib_GEMs-V519
Genes (17): PRDM1, DXO, F8A1, DRAM1, NACC2, PIK3C2B, TAF4, FXYD2, LMNB1, RUFY1, ZNF605, CXCL8, NFATC1, PRKAR2A, PRR5, FABP5, DUSP2

Column: pcbi.1010761.s009.xlsx-Fib_GEMs-V520
Genes (18): HHAT, GPCPD1, GPR171, ARHGAP1, FBF1, RGS4, RBM14, OLFML2A, SNX14, RAPGEF3, SPOPL, ARHGAP27, SLC10A7, POGK, CCDC32, COL14A1, FKBP11, STK24

Column: pcbi.1010761.s009.xlsx-Fib_GEMs-V521
Genes (16): MKLN1, LETMD1, TNRC6C, TMEM60, GJA1, AHCYL2, U2AF1L4, STX16, SNX27, RNF135, ESF1, CCDC174, LAMB1, WDFY1, TM4SF18, ARID2

Column: pcbi.1010761.s009.xlsx-Fib_GEMs-V522
Genes (17): PTGDR, FEZ1, ARRDC3, ELMOD3, SERTAD3, CRY1, HRH2, BDP1, GON4L, SPARCL1, LYNX1, UBXN2B, CPNE8, FAM111A, SNX27, MORC3, TBX1

Column: pcbi.1010761.s009.xlsx-Fib_GEMs-V523
Genes (18): NCF1, TENT4A, EPC2, KMT2B, TP53INP2, METTL3, USP36, SEPSECS, RXRA, RP2, SMCR8, BAMBI, TOB1, TGFBR1, ATP6V1B2, OXR1, FSAF1, RFX7

Column: pcbi.1010761.s009.xlsx-Fib_GEMs-V524
Genes (18): MAGT1, MAGEH1, MAN2A2, NECAP1, PLCE1, AP1S2, NRP1, CMIP, ZNF211, AGTPBP1, EGLN3, FKBP11, EFR3A, ZNF644, DUOXA2, PPTC7, UNC13D, PDE4DIP

Column: pcbi.1010761.s009.xlsx-Fib_GEMs-V525
Genes (18): ATG13, CKAP2, DIS3, RNFT1, PANK4, ABHD17A, TMED5, IGF2R, MAP4K4, REV3L, ZSWIM1, ALDH1A1, ZFHX3, FHOD1, ZFPM1, FAS, EXOSC6, TAGAP

Column: pcbi.1010761.s009.xlsx-Fib_GEMs-V526
Genes (18): ZNF841, HEXIM1, SOS1, MGST2, FOSL2, GALNT2, ZNF829, SERF1A, ZNF74, STAT2, SUMO4, CCNG2, ZNF517, RAB8B, NUP153, MAD2L1, CSNK1G3, TAPBPL

Column: pcbi.1010761.s009.xlsx-Fib_GEMs-V527
Genes (18): RAB8B, ZNF792, PIAS2, ZNF836, SLC4A7, RCN3, EPG5, SLC35A1, UBA1, SEMA3C, NTHL1, RBM22, CPSF2, APOBEC3F, ARHGEF37, PFN2, TBC1D9, ZC3H12A

Column: pcbi.1010761.s009.xlsx-Fib_GEMs-V528
Genes (18): SFT2D2, SELL, AP5Z1, MIS18BP1, PCDH1, SLC45A3, APOBEC3H, SPTLC2, NRAS, ATP8B4, RYBP, THADA, LAMB2, PRDM8, FYRD1, TMF1, C1orf56, RIF1

Column: pcbi.1010761.s009.xlsx-Fib_GEMs-V529
Genes (19): KLHL27, THAP1, STXBP4, SLC8A1, BTG1, MDM4, ZNF830, APBB1, SPON1, MAP4K4, SNCA, ZNF484, ABCA1, NAMPT, INPP5F, PRRC2A, ITGA9, LAMC1, CSTB

Column: pcbi.1010761.s009.xlsx-Fib_GEMs-V530
Genes (17): SORT1, MKLN1, KRT81, BACE2, CMTR2, TUBGCP5, ZRANB1, APMAP, RERE, QRICH1, BNC2, MAP7D3, ZCCHC7, TGFBR1, NAIF1, GMIP, AKAP8

Column: pcbi.1010761.s009.xlsx-Fib_GEMs-V531
Genes (19): MIDEAS, ENO2, PANK3, MED29, FRMD8, NEK9, PPFIA1, SAMD1, CFAP410, USP6, RPS29, TTBK2, C3, ATP6V0A1, SPINT2, ASB7, UAP1, PPP4R3B, TMEM106B

Column: pcbi.1010761.s009.xlsx-Fib_GEMs-V532
Genes (15): TMEM106B, ANKRD37, RGPD5, CAMK1D, CCNL2, ZFC3H1, TREM1, FHIP1B, PHTF2, METTL17, TENT4B, MINDY2, SERTAD3, LRG1, FLCN

Column: pcbi.1010761.s009.xlsx-Fib_GEMs-V533
Genes (14): S1PR1, ADPRM, ZBTB49, RCHY1, NOTCH2, CORO1C, ARRDC3, CHST15, MAPRE2, FNDC3B, ZBTB38, TM4SF1, ZNFX1, FURIN

Column: pcbi.1010761.s009.xlsx-Fib_GEMs-V534
Genes (19): ARSG, NAP1L5, ARIH2, CRIM1, SPAG9, TRMT10C, CIITA, NCOA4, CENPL, KIF1B, METRNL, CXCL1, THBS1, ABAT, CUL4B, CFAP20, USP38, AGO1, DHRS3

Column: pcbi.1010761.s009.xlsx-Fib_GEMs-V535
Genes (18): NEU1, BPGM, GAB3, SCAF8, RECK, C2orf69, DTNBP1, ZNF800, SYNJ1, RASSF3, PTPRN2, NIPAL3, TCF20, APPL1, ZNF281, WASHC1, FHOD1, LILRB3

Column: pcbi.1010761.s009.xlsx-Fib_GEMs-V536
Genes (15): CYSRT1, RABL2A, UQCC5, IGIP, ZEB1, NOL4L, IL6ST, VEZF1, SLC38A10, WDR54, HEATR3, ZNF320, FEM1B, ATG14, FSCN1

Column: pcbi.1010761.s009.xlsx-Fib_GEMs-V537
Genes (18): KRT75, RNF216, H1-2, PTPRJ, PIM2, CKAP4, CFAP20, SKIC3, YY2, ARID3A, SAMD9L, MS4A7, ADAM15, ZNF37A, ZNF528, FOSL2, VPS13A, USP25

Column: pcbi.1010761.s009.xlsx-Fib_GEMs-V538
Genes (19): ARID1B, PIF1, NOTCH2, ZNF251, TIPE1, SGSH, CCDC186, CYGB, DCUN1D1, ARAP3, MID1IP1, PRKCE, COL8A1, CIART, CAMK2D, APOE, ZNF385D, DDI2, TARBP1

Column: pcbi.1010761.s009.xlsx-Fib_GEMs-V539
Genes (18): UBE2W, RUFY2, STK24, SMC1A, DCP2, SATB1, DDIT4, AJM1, CENPV, ATP6V0A2, AKAP12, ASXL2, CWC25, TGFBR3, ERO1A, NT5C3A, MICAL1, PRKCD

Column: pcbi.1010761.s009.xlsx-Fib_GEMs-V540
Genes (16): RPUSD2, GOLM2, KIF2A, INAFM1, USP22, NOTCH2, RNPC3, SETD7, PIM2, RPA1, SOAT1, SOCS1, CRLF3, MID1IP1, TCEANC, DPYSL2

Column: pcbi.1010761.s009.xlsx-Fib_GEMs-V541
Genes (18): NLRP1, GRIPAP1, STARD4, CA5B, TP53INP2, RAF1, PHKB, OXR1, SLK, GALNT10, C1QA, IST1, ZNF669, NBN, CHD3, FAM91A1, TBC1D20, EFHC1

Column: pcbi.1010761.s009.xlsx-Fib_GEMs-V542
Genes (15): BEND7, SPEN, ZNF230, RAB5B, PPP2R5A, PLTP, CEP57, PREX1, MYADM, TLE4, PITX1, MCOLN1, P4HA1, CIDEB, ZNF75A

Column: pcbi.1010761.s009.xlsx-Fib_GEMs-V543
Genes (17): VNN2, ZNF329, AKAP8, RBM48, ARIH2, SCLT1, MAGT1, MAFK, OAS1, TMEM273, LRCOL1, NF1, HUS1, LYAR, ALKBH6, RNF6, ARL4A

Column: pcbi.1010761.s009.xlsx-Fib_GEMs-V544
Genes (17): S100P, CHMP7, ZNF385D, BCL3, TSPAN7, CTSV, MLXIP, CPEB4, SETD6, COL1A2, TBXAS1, SECISBP2L, DENND6A, ZSCAN25, BNIP3, ASPSCR1, OAS3

Column: pcbi.1010761.s009.xlsx-Fib_GEMs-V545
Genes (18): FAM13A, YTHDC2, ZNF546, CDKN1A, FABP3, IL32, GRB10, FGR, ECE1, CPPED1, BHLHE40, CMTR2, TRIM66, NR4A2, CLSTN1, H4C8, TSPOAP1, STRN4

Column: pcbi.1010761.s009.xlsx-Fib_GEMs-V546
Genes (17): MED29, TRIM8, PRCD, ITGAE, SUZ12, DIAPH2, EPHB6, PURA, RFFL, TSPAN2, DGKD, SFT2D2, TUBD1, SSH1, XPO1, DST, DRC8

Column: pcbi.1010761.s009.xlsx-Fib_GEMs-V547
Genes (18): ATP13A3, LGALS7B, IL1RAP, CACUL1, AMT, STAG1, KLHDC4, PCSK1N, RNF141, SLC25A26, MT1M, ZDHHC6, SLC30A7, TMEM106B, SNAI2, PPM1N, RGS4, IL6ST

Column: pcbi.1010761.s009.xlsx-Fib_GEMs-V548
Genes (17): MIDN, LAMC1, ADGRL2, SLC16A13, VSIG1, CHIC1, GABPA, FBLN7, ADARB1, SLC25A37, MMP19, NUDT7, TRERF1, BRD9, FST, NFIL3, RRAD

Column: pcbi.1010761.s009.xlsx-Fib_GEMs-V549
Genes (18): GRK5, UGDH, LYRM1, PRKCA, TRIM8, ZNF280C, PPP2R5E, INPP5K, CTSO, TSC1, ZBTB34, ZHX2, PGBD4, KRT6B, ZNF234, RNF220, GNAO1, POU2F2

Column: pcbi.1010761.s009.xlsx-Fib_GEMs-V550
Genes (17): ZNF606, ARL14EP, ENPP2, LGALS7B, PADI2, METRNL, ZNF33A, RAB11FIP1, CMIP, MAPRE2, SUMO4, PPP2R5A, TCF7L2, H2AC6, SPIN4, ADGRG1, SYTL2

Column: pcbi.1010761.s009.xlsx-Fib_GEMs-V551
Genes (18): UBXN2A, SLC46A3, TECPR1, HMGCR, TRAPPC14, TFEB, KIAA0930, OXR1, ATG16L1, PWWP2A, ZNF836, DNAJC5, SIRT1, MEST, TIA1, IFIT3, HILPDA, IST1

Column: pcbi.1010761.s009.xlsx-Fib_GEMs-V552
Genes (18): SAMD4B, PRKAG2, GASK1B, RABEP2, HUS1B, RPS3A, ACSS2, ALDH2, SLC4A7, TBC1D15, PCNX4, CD5, PPM1D, TDO2, TSGA10, TLK1, VMAC, DLC1

Column: pcbi.1010761.s009.xlsx-Fib_GEMs-V553
Genes (18): ATF1, WDSUB1, WASHC1, PLAU, ZNF839, KRT15, ADAP1, CXXC5, DDI2, BMP2K, MME, ASAP1, NAPEPLD, SEC24D, SERP2, CCDC28A, SMPD1, ZSWIM8

Column: pcbi.1010761.s009.xlsx-Fib_GEMs-V554
Genes (16): BEX4, NUP43, AP5M1, COL11A1, SRCAP, AKAP17A, IFIT5, RNASE2, CPM, NRAS, CD36, CLCA2, TCF4, ASNSD1, MAP3K5, RNF24

Column: pcbi.1010761.s009.xlsx-Fib_GEMs-V555
Genes (17): SLF2, DDHD1, CNST, AOAH, TDO2, SUN1, SETBP1, PHACTR1, SECISBP2L, L3MBTL4, LAMB2, CXCL16, KMT2D, CTSZ, LMO7, C1orf56, BAG5

Column: pcbi.1010761.s009.xlsx-Fib_GEMs-V556
Genes (18): IER5, MMP9, DUSP23, TRIM5, SDR42E2, CCDC71L, LIN7A, PGGT1B, RHPN1, SGIP1, RASA4, COLGALT2, LTB4R, INKA2, WRN, LGALS1, SLC37A3, GOLM2

Column: pcbi.1010761.s009.xlsx-Fib_GEMs-V557
Genes (16): KRT16, RASA1, ZNF510, ODAD3, ZNF592, SLC24A1, CREB3L2, PARP4, ZC3H7A, MAP4K5, ACBD4, PRPF18, FAM53C, TMEM71, ACP5, DDHD1

Column: pcbi.1010761.s009.xlsx-Fib_GEMs-V558
Genes (17): CCDC186, KCNK6, ZEB1, KLRD1, DOCK10, TCOF1, CREB5, KIN, ASNSD1, CAVIN2, SSBP3, ZNF383, DICER1, ZBTB49, IL10RA, GPRASP1, RNF103

Column: pcbi.1010761.s009.xlsx-Fib_GEMs-V559
Genes (17): ZNF514, SWAP70, ICAM1, CBR4, STRBP, FRMD8, GNPAT, REV3L, RNF135, F3, TBC1D20, TANGO6, APBA2, DPP8, RHOQ, NSUN5, GCA

Column: pcbi.1010761.s009.xlsx-Fib_GEMs-V560
Genes (18): FBXO32, PAFAH2, RCAN1, SPG11, PCNA, SMIM14, TMEM156, LYPLAL1, CLOCK, SH3YL1, FBXL3, EED, GNLY, RRAGD, SULF1, RPL7, APOBEC3C, FOXK1

Column: pcbi.1010761.s009.xlsx-Fib_GEMs-V561
Genes (16): LCN2, MAP1LC3A, ARL4C, PLAGL1, TMEM60, MBD3, MAP3K3, LEF1, TAS2R14, COL8A1, ITGAE, BICD1, KBTBD2, WDFY1, AGAP9, PARD6B

Column: pcbi.1010761.s009.xlsx-Fib_GEMs-V562
Genes (19): CCDC50, PABIR3, FRMD4B, FBRS, PARP12, PRRC2A, COL9A3, FURIN, YOD1, SH2B1, RPRD1A, OPRL1, ANKFY1, CXCL16, ZBTB7B, BROX, CCNY, SOCS1, ACACB

Column: pcbi.1010761.s009.xlsx-Fib_GEMs-V563
Genes (18): MMP7, TMEM107, NKRF, RAB33B, PDPK1, SUSD6, ZFPM1, MAN2A2, KLHL27, HLX, SLC30A7, GLYR1, EFHC1, TMEM91, SACM1L, USP18, FOXO4, TMF1

Column: pcbi.1010761.s009.xlsx-Fib_GEMs-V564
Genes (18): SCO2, RARA, RAB21, H1-2, TRIM4, ZBTB44, TRIM46, TMOD1, VCL, ZNF419, EGLN1, RNASE6, G0S2, STYX, FEM1B, MRPL1, NBPF20, SNAPC1

Column: pcbi.1010761.s009.xlsx-Fib_GEMs-V565
Genes (17): PTBP2, RNF138, PPP6R3, ANKH, ANTXR2, TLE3, ZNF37A, CAPN12, DNAJC5, RNF4, RAP1GAP2, FOXO3, SLC25A20, CCDC14, SPTLC2, ZNF800, ST3GAL1

Column: pcbi.1010761.s009.xlsx-Fib_GEMs-V566
Genes (18): RUNX1, EXOC1, PSEN1, MIS18BP1, DSC2, LBH, USP12, SLC9B1, NRF1, KLHL24, IER5, MME, CMKLR1, MINDY1, ARHGEF11, RAB31, ORAI2, MED13L

Column: pcbi.1010761.s009.xlsx-Fib_GEMs-V567
Genes (17): ATP2B1, USP33, PEX1, ODAD3, LMOD3, HELZ2, ACVRL1, DENND4B, ZBTB38, GPRASP1, SLC11A1, PIAS2, INTS6L, CDS2, PROSER3, CALD1, CEP57

Column: pcbi.1010761.s009.xlsx-Fib_GEMs-V568
Genes (19): NCDN, TCTN3, HELZ2, HSPA1B, TNFAIP6, USP11, SMAD4, SDE2, RANBP6, RELT, NFATC2IP, OLFM2, NUAK2, TGFBR1, ELK3, HHEX, TREM1, ZNF524, ZNF263

Column: pcbi.1010761.s009.xlsx-Fib_GEMs-V569
Genes (19): KIAA0930, STRADA, FBF1, MYBL2, SLC38A10, SQLE, TMEM106A, TOB1, SPINK6, SCAF4, CTBS, NBR1, PBRM1, IRF2BPL, ZNF688, ZNF417, AP3M2, TBC1D20, POMT1

Column: pcbi.1010761.s009.xlsx-Fib_GEMs-V570
Genes (19): CENPV, CCDC50, KANSL2, RANBP2, TMEM267, SMARCD3, XKR8, NAP1L5, SOAT1, GKAP1, TGM2, CCDC82, ZBTB22, IQSEC1, HPS1, CYP27A1, SLC5A3, MTERF2, PELI3

Column: pcbi.1010761.s009.xlsx-Fib_GEMs-V571
Genes (17): SYNE1, PITPNC1, ZNF169, PARP10, FOXO3, SLC9A8, RNF135, HGS, CRYZL1, TBC1D20, LDLR, NPEPPS, RPL23A, CD79B, B3GNT7, ELL, FMNL3

Column: pcbi.1010761.s009.xlsx-Fib_GEMs-V572
Genes (18): WDR7, SLC2A3, GOLM2, CAPG, INPP5B, FBXW7, VEZF1, CAMK2D, ENO2, TMEM60, S100A13, LYPD2, CAVIN2, CLN8, NIN, ETV6, PRR12, TAPT1

Column: pcbi.1010761.s009.xlsx-Fib_GEMs-V573
Genes (19): DENND1A, ANKRD36C, CRY1, FAM199X, SLC30A7, TCF20, CLSTN1, SPON2, AKAP7, H2BC11, SFSWAP, GNB5, KLF2, STX11, SETBP1, SLC35E3, CCDC14, YPEL4, GTPBP1

Column: pcbi.1010761.s009.xlsx-Fib_GEMs-V574
Genes (17): ZNF512, CBLB, SLC25A36, ACACB, THBS1, GREM1, TIAM1, LAMB2, SNIP1, RARRES1, THAP2, LYPD2, FAM193B, POLK, ERRFI1, SULT1C4, INSIG1

Column: pcbi.1010761.s009.xlsx-Fib_GEMs-V575
Genes (17): ATG9A, ALDOC, MSC, MSH3, APOL2, SNX14, KMT2C, ZNF557, PDS5B, NUAK1, SERPINE2, PPP3R1, NAP1L2, IL7R, SCN9A, FAM91A1, CAPN10

Column: pcbi.1010761.s009.xlsx-Fib_GEMs-V576
Genes (16): GADD45A, SYTL3, CLASRP, TMEM33, KYNU, ABHD2, ZNF678, LRRC32, TRMT13, CBLB, DNAJB4, RPS6KA3, DDX60L, DCUN1D1, RAF1, AQP9

Column: pcbi.1010761.s009.xlsx-Fib_GEMs-V577
Genes (17): ATP11A, UBR4, SYNPO, CCDC82, PLPP1, ZSCAN25, CEP57, SRGN, DIDO1, TMEM80, CA9, POLL, SESTD1, PAQR7, HOOK3, CHIC1, FAM111A

Column: pcbi.1010761.s009.xlsx-Fib_GEMs-V578
Genes (16): ATF2, PNPT1, ZCCHC2, RNF146, SYNGR1, NHERF2, FUOM, USP11, ZMAT3, PCDH1, PHF6, YTHDC2, PRRT3, NEK7, DNAJC16, C17orf67

Column: pcbi.1010761.s009.xlsx-Fib_GEMs-V579
Genes (17): SDR42E2, CWC22, CCL3, RUNX2, ZNF8, NUFIP2, SERPINE2, OBI1, USP47, GRN, HERC2, ZC3H6, INPP5A, RRAS2, ZBTB21, GDF11, OPN3

Column: pcbi.1010761.s009.xlsx-Fib_GEMs-V580
Genes (19): MAN2B1, FAM53B, NTRK2, DUSP10, DYSF, PCBP3, PTGIR, IER5L, ZSCAN9, GAB2, ZC3H6, NAB1, DYNC1LI2, ZNF394, NXF1, MEFV, MAP1A, ADAMTS1, MIEF1

Column: pcbi.1010761.s009.xlsx-Fib_GEMs-V581
Genes (18): ARL17A, ANKRD37, IGFL2, SPTBN1, INPP5B, HGSNAT, KANK3, MDM2, USP24, RAPGEF1, SETDB2, ZBTB21, STK38L, CTDSPL2, TMEM143, ZNF407, PLIN2, LMBR1L

Column: pcbi.1010761.s009.xlsx-Fib_GEMs-V582
Genes (18): PDE2A, HUS1B, ST3GAL6, CCL5, PPIL2, NTNG2, SMAD5, HERC5, GOLPH3, CSRP2, C6orf47, MRPL10, SEMA3B, FICD, NID1, FUT8, FAXDC2, DENND4C

Column: pcbi.1010761.s009.xlsx-Fib_GEMs-V583
Genes (16): TUG1, ZNF770, BMF, FEM1B, APH1B, DSE, LAPTM4A, ZFP30, ZDHHC6, ATP13A2, CYB561D2, UBE2Q1, CMPK2, ANGPTL4, MGP, CHCHD6

Column: pcbi.1010761.s009.xlsx-Fib_GEMs-V584
Genes (19): HMGB2, ANTXR2, GATAD2A, PRH1, ARHGAP17, CNOT6, TRMT10C, NIBAN1, MAGT1, TNK2, SLC31A2, SMIM14, TMEM131L, WDR89, PARP8, ELN, RMDN2, KLC1, HMBOX1

Column: pcbi.1010761.s009.xlsx-Fib_GEMs-V585
Genes (18): ALPK1, PELI1, ZNF865, TNS2, SUZ12, DENND5A, FUCA1, OSBPL5, LRRC58, UBQLN2, FSAF1, CCSAP, DENND3, DUSP23, SMPD1, TPCN1, XRRA1, STARD3

Column: pcbi.1010761.s009.xlsx-Fib_GEMs-V586
Genes (17): ZNF419, ABHD14A, YLPM1, SIN3A, CYB5R1, ZBTB48, AGGF1, RPS3A, HNRNPLL, MMP2, CDS2, TDRD3, UBQLN2, FAS, ATAD2, MZF1, ADPRH

Column: pcbi.1010761.s009.xlsx-Fib_GEMs-V587
Genes (18): ZNF143, NUMA1, CDKN2A, SENP6, RFX1, MAFF, CCDC14, ZNHIT6, TM4SF1, ABHD2, MAML3, LTC4S, ZSWIM4, F3, ATXN2, SMAD3, FCGR3A, PTER

Column: pcbi.1010761.s009.xlsx-Fib_GEMs-V588
Genes (17): SLAMF9, ZBTB38, MAP2K6, AASDH, ARSA, SNTB1, CHORDC1, COX7A1, RPS6KA3, EFR3A, KCTD2, NMB, SGMS1, APOBR, CYGB, ANO6, DKK3

Column: pcbi.1010761.s009.xlsx-Fib_GEMs-V589
Genes (18): CD19, TSPAN13, ALDH1A1, SLC35E3, COL5A3, KIF21A, PILRB, HES1, KCTD20, CALCRL, LRRC32, H2AC25, TNRC6A, ZFR, PLEKHA2, MTF1, CRCP, FADS3

Column: pcbi.1010761.s009.xlsx-Fib_GEMs-V590
Genes (17): CCPG1, COX7A1, FLVCR2, COL10A1, OTUD3, ERRFI1, GPR155, RIF1, FASTKD5, HMGCS1, KDM4C, PPP4R3B, SLC36A1, PRMT9, HES1, OGFRL1, GTF2H2

Column: pcbi.1010761.s009.xlsx-Fib_GEMs-V591
Genes (17): SMPDL3A, ZMYM6, CCL21, APCDD1, EVI5, QSOX1, LOXL1, FIZ1, RPS6KA4, DPYD, CACNA2D4, STX17, SIPA1L3, RBM22, YTHDC2, PHACTR1, TMEM87B

Column: pcbi.1010761.s009.xlsx-Fib_GEMs-V592
Genes (16): DGCR2, METAP1D, FHIP2A, MKLN1, SGK1, PNPT1, TLK1, MGP, UNC13D, ZNF808, IRF2BPL, H2AX, VCAN, LY6K, ELMO1, PLEKHG2

Column: pcbi.1010761.s009.xlsx-Fib_GEMs-V593
Genes (18): ZNF577, FCSK, ARSG, HAUS3, SERINC2, MR1, TNS2, NPC1, SESN1, TOP2B, FOXO3, SMOX, BEX4, DPF3, VILL, NSF, ZNF680, GNGT2

Column: pcbi.1010761.s009.xlsx-Fib_GEMs-V594
Genes (17): CPT1A, RALGAPA1, MAP1LC3B2, PCGF3, CCNYL1, CTSZ, CDS2, PTPRG, ZNF665, RABEP2, P4HTM, PKN2, CADM1, MMD, TIMP3, ZNF395, TRAF1

Column: pcbi.1010761.s009.xlsx-Fib_GEMs-V595
Genes (17): SUPT6H, FANCB, PEX26, ATP13A2, UBR5, ACSF3, IKZF2, SLC35A1, PDGFRA, WDFY2, UBE2W, USP22, DOCK5, TENT2, IQSEC1, LDB2, SPATA6

Column: pcbi.1010761.s009.xlsx-Fib_GEMs-V596
Genes (17): UBLCP1, ARHGEF26, SOS2, HHEX, MX1, TBC1D2B, CTSC, USE1, STAM, NUAK1, TUG1, PLCL2, CEP162, FUOM, MBTPS1, POLH, QRSL1

Column: pcbi.1010761.s009.xlsx-Fib_GEMs-V597
Genes (14): FYRD1, ZFC3H1, CSNK1G3, ACSL1, TRIM25, XPO6, ITPRIP, GXYLT1, MLLT3, ZNF790, DDHD1, HDIP1, RPAP1, RCHY1

Column: pcbi.1010761.s009.xlsx-Fib_GEMs-V598
Genes (19): GRHL1, C12orf76, PEX39, DST, DYRK1A, SLC18A2, ATP11A, CREB1, SMARCD3, RNF146, TMEM116, ARHGEF2, SCN3B, FMOD, SF3B3, ZMYND8, ADGRE2, RNF138, EDN1

Column: pcbi.1010761.s009.xlsx-Fib_GEMs-V599
Genes (17): SRPX, ARHGEF2, METTL17, EIF2AK3, LGMN, MT1M, NUP210, EPAS1, MRGPRF, ZMAT1, PGD, INO80D, POLR2M, ZNF615, PDP1, TOP2B, RAB21

Column: pcbi.1010761.s009.xlsx-Fib_GEMs-V600
Genes (17): CDK19, IL11, RB1, PDS5A, CFL2, ZNF784, PGAP1, RANBP10, IRAK3, SF3A2, HUWE1, STK39, MED17, C3orf38, CD226, SMG6, AKAP7

Column: pcbi.1010761.s009.xlsx-Fib_GEMs-V601
Genes (18): IKZF3, TDRD7, CHORDC1, CKLF, XAB2, PLEKHA1, KCNJ8, SETDB2, MORC3, BAG3, ZNRF1, KCTD12, SARM1, SLC9A6, PANK3, SYNE3, PHF3, ACTA2

Column: pcbi.1010761.s009.xlsx-Fib_GEMs-V602
Genes (15): LRRC8C, DUSP22, GK5, STMN3, SLC26A11, ACKR4, GPALPP1, NIBAN1, MAP2K6, BDP1, CCDC28A, CWF19L1, SELP, CNOT4, USP22

Column: pcbi.1010761.s009.xlsx-Fib_GEMs-V603
Genes (18): HGS, GSTM3, SPNS2, MTSS1, SYNE1, RASSF7, SNAI1, CTHRC1, LIX1L, EXOC1, LRRC58, PLAGL1, USP9X, SHROOM1, TUBB2B, LYST, HDAC7, SFXN3

Column: pcbi.1010761.s009.xlsx-Fib_GEMs-V604
Genes (18): COL6A2, NKG7, FBXW8, SS18L1, LHPP, SYNJ1, BTG2, RAP2C, CLEC2D, PPM1A, CTBP2, ZSCAN5A, CLDN5, NR3C1, RAB30, PTGIR, CCL8, SLC35A1

Column: pcbi.1010761.s009.xlsx-Fib_GEMs-V605
Genes (18): ZFHX3, TSHZ1, DNMT3A, YY1AP1, ING1, NCOA4, ZNF562, RB1, SLC16A7, NLRX1, WDR26, C18orf32, MAU2, SDR42E2, ZBTB20, ZNF440, PRPF18, VPS36

Column: pcbi.1010761.s009.xlsx-Fib_GEMs-V606
Genes (16): KIF1B, GPR183, ZNF839, QTGAL, HUWE1, MINDY2, OMD, PRKRIP1, SH2D1A, KIAA0586, TAF3, MYLK, GOLGB1, MEF2A, SLC36A4, CCL2

Column: pcbi.1010761.s009.xlsx-Fib_GEMs-V607
Genes (18): ACKR1, SEPSECS, CPEB4, PLAG1, OTUD1, HELZ, USP20, PITPNM2, FBXO32, ISG15, GSK3B, IRAK3, ANKRD42, ZNG1E, RND3, LDLRAP1, UQCC5, CEP170

Column: pcbi.1010761.s009.xlsx-Fib_GEMs-V608
Genes (18): KANK3, HELZ2, ST3GAL1, UBE4B, TFEB, KLC1, FANCA, ATP2B4, IRAG1, TMTC1, PRRC2B, IFI44, TBKBP1, PLEKHH2, CWC25, ZNF7, WWP1, BAZ2B

Column: pcbi.1010761.s009.xlsx-Fib_GEMs-V609
Genes (17): CDKN3, SYNGAP1, ZNF587B, NTHL1, C20orf204, SBK1, DUSP5, MMP2, CKS2, ZNF28, SEL1L, FIZ1, TXNDC11, SMPDL3A, C2CD4B, PEAR1, SBNO1

Column: pcbi.1010761.s009.xlsx-Fib_GEMs-V610
Genes (16): CD9, TOB1, SLC46A3, COXFA4L3, UBQLN2, RHOU, TIE1, KDR, CREB3L2, PPFIA1, ALPL, CFAP410, TMEM41B, ZNF230, RAB8B, C6orf47

Column: pcbi.1010761.s009.xlsx-Fib_GEMs-V611
Genes (17): KHDC4, XPO7, PPP1R14B, PHTF1, MOSPD2, CCDC3, ABHD3, GTF2IRD2B, LDLR, WDR82, CDK5R1, ABHD13, SMARCA2, RAB20, RBP5, ECM2, EPS8

Column: pcbi.1010761.s009.xlsx-Fib_GEMs-V612
Genes (19): KCNE4, ARIH2, TAF4, CERT1, SMIM14, PAQR7, TMEM273, KCTD12, PAK1, MTMR9, RGS3, GPATCH2L, RCOR1, APOBEC3A, ZNF281, NRAS, PARP16, SIRAL2, C2orf76

Column: pcbi.1010761.s009.xlsx-Fib_GEMs-V613
Genes (19): DGKA, GATA3, WDR11, SH2D2A, PDS5A, IFI44L, FAM13A, HSPBAP1, GOLGB1, AKTIP, TRAPPC8, OXNAD1, CEP126, SPAG9, TFRC, ZNF688, MED26, TLNRD1, GIGYF1

Column: pcbi.1010761.s009.xlsx-Fib_GEMs-V614
Genes (17): GALNT10, CTBP1, PHKA2, ANKZF1, MBNL3, RUNX1, CTC1, PAK1, WAPL, GZMB, SYNE1, ZNRF2, LDLR, AKAP12, PDE4DIP, MYLIP, KLRD1

Column: pcbi.1010761.s009.xlsx-Fib_GEMs-V615
Genes (19): TMED5, RDH11, CSF1, MLLT11, WAPL, ZNF775, DNAJC27, TMEM127, RHOT1, FMR1, CTDP1, PRPF18, STMN3, SCN1B, CPEB2, ZNHIT6, ALDH5A1, KLF8, EHMT1

Column: pcbi.1010761.s009.xlsx-Fib_GEMs-V616
Genes (18): TGM2, YTHDF1, CTHRC1, NPRL2, ZNF124, PURA, FOXO3, ZBTB44, TSHZ3, VPS53, CUTC, TAPBPL, SGSM3, AGFG1, TBC1D9, EIF3C, WDR6, LIN7A

Column: pcbi.1010761.s009.xlsx-Fib_GEMs-V617
Genes (16): RNF146, RGS4, KANSL1L, RBM22, PLIN2, HIF1AN, CRTC1, NCKAP5L, CCND2, PLAGL1, MBTPS1, ZNF562, H2BC5, DERL3, PRKAR2A, IRF2BP2

Column: pcbi.1010761.s009.xlsx-Fib_GEMs-V618
Genes (18): RPL3, GNB4, PRKAB2, ZNF451, PHACTR4, TAGLN, SMNDC1, CRY1, C1QTNF3, KLF10, CNBD2, SYNE1, PDK4, SMURF2, NUP50, SHROOM1, RAB1B, THAP6

Column: pcbi.1010761.s009.xlsx-Fib_GEMs-V619
Genes (16): LRRN3, TTYH3, CASC3, LUM, SLC5A3, PAQR8, SLC25A42, MX2, TMEM143, PYGL, DIP2A, CDYL2, EPS8L1, NAALADL1, WDR76, DHX58

Column: pcbi.1010761.s009.xlsx-Fib_GEMs-V620
Genes (18): PCMTD2, CLCA2, USP22, SLC5A3, THAP7, ARHGAP29, TCEANC2, TSC22D2, CBFA2T2, CABP4, TFDP2, KCNG1, ZNF703, SEC24B, SMKR1, ARL8A, IL4R, ZNF506

Column: pcbi.1010761.s009.xlsx-Fib_GEMs-V621
Genes (19): USP11, ITIH5, SEC24B, VPS33B, PAFAH2, ZNF707, FMNL3, CLSTN1, CSKMT, ATXN7L3B, RAB24, ASRGL1, ARL4C, PPP1R10, KYNU, NINL, LPAR6, RUNX3, SMURF2

Column: pcbi.1010761.s009.xlsx-Fib_GEMs-V622
Genes (17): AP4S1, HNMT, S100A7, SUSD6, RAMP2, MAN2A2, CALHM2, P4HTM, TIFA, MCRIP2, NPIPB15, ZMIZ1, UPF3B, HMBOX1, FBXO32, FHIP2B, MTMR12

Column: pcbi.1010761.s009.xlsx-Fib_GEMs-V623
Genes (18): AFF3, CMC1, GALNT6, LMO7, STXBP6, LPIN2, ZNF267, FAR1, CD2, RAPGEF1, PATL2, PIP5K1B, GCLM, SLC38A10, PIAS3, HAVCR2, GPCPD1, VHL

Column: pcbi.1010761.s009.xlsx-Fib_GEMs-V624
Genes (17): ZNF264, PGGT1B, SETD5, MAPK8IP3, BCL2L1, BTN3A1, KAT2B, S100A13, HDIP1, CXCL6, MIDEAS, TCTN3, H3C10, FANCB, RBP5, CUL4A, HMOX1

Column: pcbi.1010761.s009.xlsx-Fib_GEMs-V625
Genes (18): PDLIM5, KLHDC7B, CYB561D1, ZCCHC2, ATG16L2, DNAJB1, ENG, WARS1, NRP2, DPYD, LDLR, KIF22, GPM6B, PDZK1IP1, SDC4, ACADSB, IL4I1, CENPT

Column: pcbi.1010761.s009.xlsx-Fib_GEMs-V626
Genes (17): ANK3, GEM, OCEL1, LRRC32, COP1, CSGALNACT1, HES4, ARHGEF40, SELL, PLAC9, RFFL, EPS8, CAMK2D, IL4R, ARID1A, CCDC152, OGT

Column: pcbi.1010761.s009.xlsx-Fib_GEMs-V627
Genes (16): SELE, CORO1C, C1orf56, KRI1, GJA4, IL13RA1, LENG1, IGFBP6, MCM3AP, SLC25A36, ZNF92, ACVRL1, DHX30, THAP5, GMEB1, MARK2

Column: pcbi.1010761.s009.xlsx-Fib_GEMs-V628
Genes (17): TOR1AIP1, TRMO, PITPNC1, ANKS3, KANK3, HAGHL, MTF1, ATP6V1A, UBA1, PUM1, TUBGCP4, TPP2, MOAP1, POLL, KRT8, MICAL3, SIRPA

Column: pcbi.1010761.s009.xlsx-Fib_GEMs-V629
Genes (15): CHORDC1, PSAP, CTBS, ZBTB10, ZNF644, PLEKHG2, PLEKHO2, PIKFYVE, CRYAB, ABI3, SLC31A2, TRIP12, S1PR3, RAB1B, MIOS

Column: pcbi.1010761.s009.xlsx-Fib_GEMs-V630
Genes (17): PIEZO2, POLR3A, FCHSD2, POU2F2, ARMCX3, ACSL1, CENPT, HSPA2, BCL3, RBP1, CAPN10, DDX60L, ZNF765, FBXO11, TET3, BTG1, MCF2L2

Column: pcbi.1010761.s009.xlsx-Fib_GEMs-V631
Genes (17): ZNF273, RHOT1, ERRFI1, ZNF267, KRT14, ZC3H12A, PDS5B, MXRA8, NAAA, SEL1L, TBPL1, NT5C2, HOXD8, FKBP11, ADA, GPR162, RC3H1

Column: pcbi.1010761.s009.xlsx-Fib_GEMs-V632
Genes (16): SF3B3, YY1AP1, HSPB1, FABP5, METTL3, RBM15, NT5C2, KLHL26, BCAS3, PLXNB2, PRKRIP1, MIGA1, PTPRB, NRP1, ATP13A3, TMEM181

Column: pcbi.1010761.s009.xlsx-Fib_GEMs-V633
Genes (18): SLC2A6, CMTR1, THAP7, NFKBID, BMF, CLMN, SFXN5, GTF2H2, TP53I11, FAM8A1, LYZ, SDR39U1, MAL2, STAT5B, AOPEP, LRRC17, ENHO, PRKCB

Column: pcbi.1010761.s009.xlsx-Fib_GEMs-V634
Genes (16): RIMKLB, STARD9, IGSF8, DCAF1, TMEM131, PPP6R2, PHF3, ATP1B1, IKZF4, LARP4B, MX2, CCDC82, KLF11, MBTPS1, RAB33B, RAB13

Column: pcbi.1010761.s009.xlsx-Fib_GEMs-V635
Genes (19): NBPF14, UFL1, DIABLO, ZNF592, H4C5, POGLUT1, ACP6, KIAA0232, SERPINB5, TRIM73, LAYN, VPS26B, SLK, AKAP17A, RPS6KA3, IFI44, UBR2, RERE, PROSER3

Column: pcbi.1010761.s009.xlsx-Fib_GEMs-V636
Genes (17): SP4, IL1RAP, STAG1, CTSZ, TRIB2, BCAS4, NR4A2, IRS2, MCEMP1, RSAD1, SEZ6, SSBP3, COL10A1, SRD5A3, BMAL1, SLC25A26, ANO6

Column: pcbi.1010761.s009.xlsx-Fib_GEMs-V637
Genes (18): WDR44, GPR155, BST1, CLCN5, RNASEL, MCM3, NAA30, IGFBP5, MCM5, PBRM1, GTSF1, SBF2, CREB1, TBC1D14, GTF2IRD2, BDP1, FEZ1, POMT1

Column: pcbi.1010761.s009.xlsx-Fib_GEMs-V638
Genes (18): DGLUCY, ZDHHC20, CACNB1, TENT2, SHPRH, ATXN7L3B, RIPK3, SCO2, TSPYL2, SRD5A3, RPL3, MAN2B1, DMTF1, XPO4, NRDE2, MAFF, ARHGAP12, MAP3K14

Column: pcbi.1010761.s009.xlsx-Fib_GEMs-V639
Genes (18): GIMAP6, PPP1R9B, KIAA1143, EXOG, XYLT2, MAP4K5, TMEM107, ZMIZ1, RAP2C, FLCN, CXCL17, MCM3, MCM7, AFTPH, ZBTB4, CTBS, PAFAH2, TAMALIN

Column: pcbi.1010761.s009.xlsx-Fib_GEMs-V640
Genes (18): CSTB, NCOA6, PLCB1, RFX5, RUFY1, QPCT, DCP1A, YTHDF3, SAMD4A, PIP4P2, ZNF184, FADS3, SHC1, CARF, APAF1, ADAM17, MAP2K4, USF1

Column: pcbi.1010761.s009.xlsx-Fib_GEMs-V641
Genes (16): BHLHE40, CLIC3, PCGF3, HIRA, PPP2R2B, FOSL2, ANKAR, IFIT5, FCER1A, DENND5A, UVRAG, IRAK4, HS3ST3B1, LIX1L, LMBR1L, PRRC2A

Column: pcbi.1010761.s009.xlsx-Fib_GEMs-V642
Genes (18): SHROOM1, RDH11, DDIT3, CFAP20, NF1, EPS8, RAD9A, PRSS27, DPF3, SORBS2, RGS2, DNAJA4, GAPVD1, RPAP1, ZNF626, ATMIN, AGAP2, WDR44

Column: pcbi.1010761.s009.xlsx-Fib_GEMs-V643
Genes (18): TOR1AIP2, C9orf72, TOGARAM1, ACTL8, LRRC75A, DLL4, AGAP4, RAB21, CDKN1C, PGF, MXI1, TNFSF12, VIPR1, TRIM66, CCDC142, ZNF644, AHI1, NCOA1

Column: pcbi.1010761.s009.xlsx-Fib_GEMs-V644
Genes (17): ADNP, ATXN1, ASRGL1, RASA4, ZBTB41, EGR2, LPGAT1, CHD3, KLK5, ZNF141, R3HDM2, TSLIG2, RFFL, MSRB1, ACSL4, INSIG1, LY6D

Column: pcbi.1010761.s009.xlsx-Fib_GEMs-V645
Genes (16): ZCCHC10, GAPVD1, ITGAM, RRN3, DTX3, MED17, ZNF331, NR1D2, CPEB4, HIVEP2, SPRR3, LINS1, CSRP2, SGK3, DUOX1, YLPM1

Column: pcbi.1010761.s009.xlsx-Fib_GEMs-V646
Genes (18): FYRD1, AKTIP, SQLE, FBXO31, ACP3, PRKCA, CEP128, RFNG, LAYN, OTUD5, UBE2V1, HIPK1, TIA1, ZDHHC2, ZNF426, IL33R, FAM13A, SHLD2

Column: pcbi.1010761.s009.xlsx-Fib_GEMs-V647
Genes (18): IGF2R, STIM1, NLRP3, HSD11B1, GARRE1, RPA1, GALK2, MED13, ZNF222, ELP2, NIBAN2, TNRC6A, XPO6, RCSD1, NFKBIA, EMCN, LGALS3BP, TRIB2

Column: pcbi.1010761.s009.xlsx-Fib_GEMs-V648
Genes (17): KPNA6, UBQLN2, GMFB, LCN2, ZNF792, LRRC69, ZBTB41, SEMA4A, GRIPAP1, AMMECR1, SMIM1, ZNF770, TLNRD1, RUFY2, AJM1, TMED8, PDPN

Column: pcbi.1010761.s009.xlsx-Fib_GEMs-V649
Genes (17): SAMD1, STMN1, MDM4, DISC1, ATMIN, PCID2, KLHL3, GIGYF1, TMEM204, XYLT2, UBE2W, PIM2, GPANK1, DCAF15, MYC, USP11, ZNF420

Column: pcbi.1010761.s009.xlsx-Fib_GEMs-V650
Genes (17): PTPRJ, ZNF699, PIP4P2, OAS1, BCL2L11, POC5, BCAT1, RAD51B, CSF2RB, ZFC3H1, ZSCAN12, LGALS8, STK24, ALG13, ZDHHC6, SUGCT, SKI

Column: pcbi.1010761.s009.xlsx-Fib_GEMs-V651
Genes (16): SAMD9, HIP1R, C1GALT1, SPATA2L, ACSL4, CNOT9, RESF1, AGO2, RAB29, ATP11B, BAZ2B, INO80D, NPIPB4, CASP10, THAP7, SEL1L

Column: pcbi.1010761.s009.xlsx-Fib_GEMs-V652
Genes (19): CNTRL, TNKS, FYRD1, IL6R, MAP4K5, TMEM107, EFEMP1, APOC1, MMEL1, SLC30A7, RBM22, EDRF1, RABEP2, ING1, TCEANC2, ARHGAP26, SMARCD3, STRN3, CALML3

Column: pcbi.1010761.s009.xlsx-Fib_GEMs-V653
Genes (17): RBM33, HBA2, CEACAM6, GMEB1, MDM4, IFITM1, RPS29, RALGAPA1, CAAP1, ABCA1, SLC36A4, VPS37B, POGLUT1, ADAMTS9, TMEM71, CFP, SLC39A10

Column: pcbi.1010761.s009.xlsx-Fib_GEMs-V654
Genes (15): DTNBP1, HCFC2, VPS8, RCOR3, RAPGEF3, ZNF280D, CCPG1, RAB27B, CTDSPL2, NFYA, EXOC6, OSBPL7, TOX2, BIRC3, ATAD2B

Column: pcbi.1010761.s009.xlsx-Fib_GEMs-V655
Genes (18): FBXL17, MLLT6, SLC25A24, SERPINB3, COXFA4L3, ACSL1, TFRC, RNGTT, ST3GAL1, ADAMTS4, SLC45A3, CYB561D2, CORO1C, STN1, ZNF506, STARD4, FAABTP, SNX14

Column: pcbi.1010761.s009.xlsx-Fib_GEMs-V656
Genes (18): RPL23A, ZNF701, ARID3A, UBE2G2, RBP7, ZNF646, STXBP3, NKAPD1, ADNP, TOB2, CLDN5, SYNE1, PGBD4, RPS6KA3, RUFY1, MTSS1, SDCBP2, NXPH4

Column: pcbi.1010761.s009.xlsx-Fib_GEMs-V657
Genes (18): UNK, ATP6V1A, XPO1, CBFA2T2, CHD7, TCTN3, SDE2, PPP1R21, ZNF292, MPV17L, WDFY2, SETD1B, ATP2B1, CAMK2D, FAM13B, C2CD3, NF1, ANKRD17
